Paper: PMC5835561
Source: Rummagene, which extracts columns of genes from supplementary tables. Genes are given as human symbols even where the study used another organism, and not in the table's order.

Column: main.nxml--Target
Caption: CXCL12, LRP1, CETP and ADORA2A are associated with widely used IHD treatments, shown in **Table 2**  Pharmaceutical treatments and nutraceuticals given in KEGG (Kanehisa et al., 2014) or Drugbank (Wishart et al., 2008) as related to any of the 173 autosomal genes identified as strongly associated with IHD from SNP-based GWAS or the gene-based testMedicinalDrugIHDEDNRAPLGLPLCXCL12LRP1CETPADORA2AOther diseasesIL6RGGCXMAT2AFN1ITGB5GUCY1A3SLC22A4SLC22A5IGF2RLPAHDAC9NOS3AS3MTCYP17A1NT5C2APOA1PDGFDSH2B312SCARB1FLT1FURINOAZ2MC4RAPOELDLRSNRPD2TGFB1PROCR
Genes (35): ADORA2A APOA1 APOE AS3MT CETP CXCL12 CYP17A1 EDNRA FLT1 FN1 FURIN GGCX GUCY1A1 HDAC9 IGF2R IL6R ITGB5 LDLR LPA LPL LRP1 MAT2A MC4R NOS3 NT5C2 OAZ2 PDGFD PLG PROCR SCARB1 SH2B3 SLC22A4 SLC22A5 SNRPD2 TGFB1

Column: mmc1.docx-1-gene
Caption: Supplementary material
Genes (43): ACAD10 ACYP1 ALDH2 ATP5MC1 AXL BCAR1 CAVIN1 CCDC97 CTRB2 CYP46A1 DAG1 DHX36 DNM2 FGD5 FHL5 HNRNPUL1 IGF2BP1 KANK2 LINGO4 MED22 MRPL9 NICN1 NOP58 OAZ3 OSM POLR2B PRXL2A PTPN11 REXO4 RPL7A SLC22A1 SNF8 SNRPD3 SRR SURF1 SURF4 TAF1A TCTA TDRD15 TMEM41B TMEM91 WBP1L ZC2HC1C

Column: mmc1.docx-1-gene_1
Caption: Supplementary material
Genes (50): AMIGO3 B9D2 BSN CAMKV CDHR4 CELSR3 CFDP1 CUX2 CYP4F2 DAB2IP DENND5A EIF2B2 ERP29 FGF5 FHL3 GALNT4 GIP GIPR GUCD1 GUCY1B1 IGSF9 ILF3 ING1 INPP5B MLH3 MSL2 MYBPHL NCKIPSD NEK9 PCGF6 POC1B POC1B-GALNT4 QPCTL RNF123 SF3A3 SKI SLC44A2 SPC24 SPR STKLD1 TAGLN2 TMED10 TRAIP TRIM65 TSPAN14 TTLL6 UFL1 UNC5CL UPB1 USP4

Column: mmc1.docx-1-gene_2
Caption: Supplementary material
Genes (42): AMT APOBEC2 BMPR2 CARS2 CHCHD1 CHRNB2 CHST6 CTRB1 DALRD3 DNAJC9 FAM114A1 FNDC3B GOLPH3L GPX1 HSPB9 IP6K2 IPO9 LAMB2 MAN2A2 MRPL38 NDUFAF3 NFYA OARD1 OBP2B PBXIP1 POFUT4 PPHLN1 PPP1R3G PPP2R3A QTRT1 RNF19A RSPH6A SIPA1 TMEM170A TRIM47 USP19 WDR6 ZC3H12D ZCRB1 ZHX3 ZNF652 ZSWIM8

Column: mmc1.docx-1-gene_3
Caption: Supplementary material
Genes (51): ADAM17 ANKRD52 APEH ARL2BP ATG4D ATP6V0A1 CACFD1 CCHCR1 CHN1 COQ10A DGKH DMPK DMWD DRG2 DSTN DYDC2 EIF6 FAM149B1 FBF1 FCHO1 GID4 GSTM4 HHIPL2 IL23A KAT2A KIAA2012 MAP1S MAP3K7CL MMP24OS MST1 MTAP N4BP2L2 NDST2 OR4X1 PDLIM5 PLCG1 RELA RRBP1 RSPRY1 SCIMP SFMBT1 SFXN2 SLC45A4 SREBF1 SUSD2 TBXAS1 TENT5A VEGFA YAF2 YBX1 ZNF827

Column: mmc1.docx-2-Gene
Caption: Supplementary material
Genes (235): ABCA1 ABCB11 ABCC8 ABCC9 ACE ADA ADORA1 ADORA2B ADRA1A ADRA1B ADRA1D ADRA2A ADRA2B ADRA2C ADRB1 ADRB2 ADRB3 AGTR1 AHR AKR1C1 AMY2A AMY2B ANPEP ANXA2 AOC1 AOC3 AQP1 AR ASIC1 ASIC2 BDKRB1 C1QA C1QB C1QC C1R C1S CA1 CA12 CA13 CA14 CA2 CA3 CA4 CA5A CA5B CA6 CA7 CA8 CA9 CACNA1A CACNA1B CACNA1C CACNA1D CACNA1F CACNA1G CACNA1H CACNA1I CACNA1S CACNA2D1 CACNA2D2 CACNA2D3 CACNB1 CACNB2 CACNB3 CACNB4 CACNG1 CALM1 CALR CANX CETP CFTR CHRM1 CHRM2 CHRM3 CHRM4 CHRM5 CHRNA4 CLEC3B CPE CPT1A CTSD CXCL12 CYP11B1 CYP11B2 DDC DPP4 F10 F2 F2R FCGR1A FCGR2A FCGR2B FCGR2C FCGR3A FCGR3B FGA FGF1 FGF19 FGF2 FGF4 FGFR1 FGFR2 FGFR4 GAA GANC GCGR GJA1 GLP1R GLP2R GLRA1 GUCY1A2 HCAR2 HCAR3 HGF HIF1A HMGCR HSPA5 HTR1A HTR1B IDE IGF1R IGFBP7 IKBKB INSR ITGA2B ITGA4 ITGAL ITGB2 ITGB3 JUN KCNA1 KCNE1 KCNH2 KCNH6 KCNH7 KCNJ1 KCNJ11 KCNJ4 KCNJ5 KCNMA1 KCNQ1 KRT8 LRP1 LRP2 LTA4H MAOB MGAM MMP2 MMP9 MTTP NDUFC2 NFKB2 NFKBIA NID1 NISCH NNMT NPC1L1 NPPB NPR1 NQO1 NR1I2 NR3C1 NR3C2 ORM1 P2RY12 P4HA1 PCSK1 PCSK2 PDE10A PDE1A PDE1B PDE3B PDE4A PDE5A PF4 PGR PLAT PLAU PLAUR PPARA PPARD PPARG PRKAA1 PRKAA2 PRKAB1 PTGIR PTGIS PTGS1 PTGS2 QPRT RB1 RCAN1 REN RPS6KA3 RXRA RXRB RXRG SCN5A SCN9A SCNN1A SCNN1B SCNN1D SCNN1G SELE SELP SERPINA5 SERPINB2 SERPINC1 SERPINE1 SFRP4 SHBG SI SLC12A1 SLC12A2 SLC12A3 SLC12A4 SLC12A5 SLC12A6 SLC12A7 SLC29A1 SLC5A1 SLC5A2 SLC6A4 SLC9A1 SMPD1 SOAT1 ST14 SYTL4 TFPI TNNC1 TNNC2 TP53 VCAM1 VKORC1 VTN
